Paper: PMC9942205
Source: Rummagene, which extracts columns of genes from supplementary tables. Genes are given as human symbols even where the study used another organism, and not in the table's order.

Column: sb2c00179_si_001.xlsx-on-target-Gene
Caption: sb2c00179_si_001.xlsx
Genes (9): CD247, CTLA4, HAVCR2, LAG3, PDCD1, PPP1R12C, PTPN11, PTPN6, TIGIT
